Paper: PMC6659211
Gene lists read by software from the paper's tables and supplementary files (Rummagene). Names were converted to human gene symbols, whatever the organism studied; row order is not kept.

Column: 13007_2019_Article_463.nxml--Chr
Caption: PRR resistance for KME-survival obtained from hydroponics phenotyping of the YG RIL population (Table **2**)  QTL associated with the traits KME-survival and canker length for PRR resistance in YG and RB RIL mapping populations screened in hydroponics experimentC7C2C3C4C6
Genes (5): C2, C3, C4A, C6, C7
